Paper: PMC5750478
Source: Rummagene, which extracts columns of genes from supplementary tables. Genes are given as human symbols even where the study used another organism, and not in the table's order.

Column: emm2017226x4.docx-0-qPCR_primer_sequences_for_the_detection_of_mouse_genes
Caption: Click here for additional data file
Genes (23): CXCL14, PCOLCE2, RAMP1, GPAM, RND2, RELN, ALB, GAPDH, WNT11, NOTUM, SLC13A3, OAT, SP5, MTMR11, RSPO3, LGR5, CYP2E1, SLC16A11, DPP4, TMEM154, RHBG, HHIP, CYP1A2

Column: emm2017226a.nxml--Gene_symbol
Caption: volcano plot revealed 139 transcripts that are differentially expressed between zone-1 and zone-3 (Figure **2**)  Short list of genes predominantly expressed in perivenous zone (Zone III)RHBGSLC13A3LGR5CYP1A2NOTUMSLCO1B3CYP3A4OATCYP2C19GLULADIRFDPP4SLC12A1HHIPC15orf43TMEM154CLDN2TDGF1RND2MTMR11ALDH3A1ELNRSPO3PLIN1RAMP1SGCECXCL14SLC16A11UGT1A3RHOBTB1TTC9WNT11CYP2E1SLCO1B7PCOLCE2SLC6A12GPAMADRBK2GDF2PPP1R1CSUSD4LYPD2YPEL1ARHGEF28SLC6A2SP5RELNFAM63ACA14SLC1A2CD5LRTP3
Genes (51): SUSD4, PPP1R1C, MTMR11, YPEL1, CYP2C19, SLC13A3, NOTUM, SLC6A2, CXCL14, SLC16A11, RAMP1, CRIPTO, LGR5, RND2, SLC12A1, ALDH3A1, GPAM, ELN, RELN, GDF2, SLC1A2, RSPO3, MINDY1, HHIP, SP5, UGT1A3, SLCO1B3, PLIN1, WNT11, ARHGEF28, CLDN2, RHBG, SGCE, CYP3A4, CYP1A2, CYP2E1, GLUL, DPP4, CD5L, PCOLCE2, ADIRF, TTC9, CA14, TMEM154, LYPD2, RHOBTB1, GRK3, TERB2, SLC6A12, OAT, RTP3
